Source: Rummagene, which extracts columns of genes from supplementary tables. Genes are given as human symbols even where the study used another organism, and not in the table's order.

Genes (5): BAG6 C6orf47 CLIC1 GPANK1 PRB3
Column: v1.xml-Table_2-Guests; v1.xml-Table_3-Guests

Paper: PMC5477994
